Paper: PMC12390855
Source: Rummagene, which extracts columns of genes from supplementary tables. Genes are given as human symbols even where the study used another organism, and not in the table's order.

Column: Table3.xlsx-sTable3-Unnamed_3
Genes (5): CD48, CLEC2B, CLEC2D, HLA-E, TGFB1

Column: Table1.xlsx-sTable1-Supplementary_Table_1_Cluster_expression_of_1600_genes_with_differential_expression_in_NK_cells_of_SV_HLHS_patient
Genes (1513): AAK1, ABCA1, ABCG1, ABRACL, ACAA1, ACADM, ACADVL, ACP1, ACTR10, ADAM28, ADARB2, ADCY7, ADCY9, ADD1, ADGRE5, ADH5, ADIPOR1, ADSS2, AFF1, AFF3, AFG2A, AGO4, AGPAT3, AGTRAP, AHCYL2, AHR, AHSA1, AIF1, AIP, AK5, AK9, AKAP17A, AKIRIN1, AKR7A2, AKT2, ALKBH7, ALMS1, ALYREF, AMZ2, ANAPC10, ANAPC16, ANAPC5, ANKLE2, ANKRD10, ANKRD13C, ANKUB1, ANO6, ANTKMT, ANXA2, ANXA4, AP2A1, AP2A2, AP2S1, AP3S1, AP5Z1, APBA2, APOBEC3C, APOL3, APOLD1, APPL1, ARAP1, ARCN1, ARF5, ARHGAP12, ARHGAP31, ARHGAP35, ARHGEF1, ARHGEF2, ARHGEF6, ARHGEF9, ARID1A, ARID3B, ARIH2, ARL14EP, ARL4A, ARL5A, ARL5B, ARL6IP1, ARL6IP4, ARL6IP5, ARMCX3, ARPC1A, ARPC1B, ARPP19, ARRB1, ARRDC2, ARRDC3, ARSG, ASCL2, ASF1A, ASL, ATAD3B, ATF3, ATF4, ATG13, ATG14, ATG4B, ATOX1, ATP2A2, ATP5F1C, ATP5F1D, ATP5MC1, ATP6AP2, ATP6V0E1, ATP6V1D, ATP6V1F, ATRAID, AURKAIP1, B2M, B3GNT2, B4GALT5, BANF1, BATF, BAX, BAZ1A, BAZ1B, BAZ2A, BCAP31, BCAS2, BCCIP, BCL10, BCL2L1, BCL2L11, BCL3, BCL6, BCL7B, BCLAF1, BDP1, BHLHE40, BICD1, BICDL1, BID, BIN3, BIRC3, BLOC1S1, BLOC1S2, BLOC1S4, BLOC1S6, BLVRB, BMPR1A, BRAP, BRD1, BRD9, BRF1, BRI3, BRIX1, BRK1, BSDC1, BST2, BTD, BTG3, BTN3A1, BTN3A3, BUB3, C11orf58, C14orf119, C18orf32, C19orf25, C19orf53, C1GALT1, C1QBP, C1orf52, C21orf91, C2CD5, C6orf62, CA5B, CAAP1, CALM2, CALM3, CALU, CANX, CAP1, CAPN1, CAPNS1, CAPRIN1, CAPZA2, CARD8, CASP1, CASP4, CASZ1, CBLL1, CBR4, CBX3, CCAR1, CCDC174, CCDC200, CCDC6, CCDC66, CCDC82, CCDC85B, CCDC88B, CCDC88C, CCNK, CCNL1, CCNT1, CCS, CCT3, CCT5, CCT6A, CCT7, CD27, CD2BP2, CD320, CD37, CD46, CD47, CD69, CD83, CD8B, CD99, CDC25B, CDC26, CDC40, CDC5L, CDK11A, CDK2AP2, CDK5RAP1, CDK7, CDKN1B, CDS2, CDYL, CEP19, CEP192, CEP57, CERS4, CFAP20, CFAP210, CFAP97, CFDP1, CGGBP1, CHCHD1, CHCHD5, CHD4, CHI3L2, CHMP1B, CHMP2A, CHMP3, CHMP4B, CHMP5, CHORDC1, CHST2, CHUK, CIAO2B, CISD2, CISD3, CLIP4, CLK1, CLK4, CLNS1A, CMPK1, CNBP, CNOT7, CNOT8, CNOT9, CNPY2, CNPY3, COA3, COA4, COG3, COLGALT2, COMMD3, COMMD7, COMMD8, COMT, COPE, COPS2, COPS4, COPS6, COPS8, COPZ1, COQ7, COTL1, COX16, COX17, COX19, COX6A1, COX6B1, CPEB2, CPEB4, CPNE3, CPNE7, CPSF7, CREBRF, CRNKL1, CROCC, CRTAM, CRY2, CSDE1, CSNK1G3, CSNK2A1, CSNK2B, CSPP1, CSRNP1, CST7, CTDSP1, CUTC, CWC25, CXCR3, CXorf38, CYB561D2, CYB5B, CYC1, CYRIA, CYTH4, DAD1, DBF4, DBI, DBNL, DCAF15, DCAF16, DCAF7, DCAF8, DCTN3, DCTN6, DCUN1D1, DCXR, DDA1, DDIT3, DDOST, DDT, DDX27, DDX39A, DDX3X, DDX46, DDX52, DDX60L, DEK, DENND1C, DENND5A, DENR, DERL1, DERL2, DGCR6L, DGKZ, DGLUCY, DHRS7, DHX40, DHX8, DICER1, DIDO1, DIPK2A, DIS3, DLST, DNAJB1, DNAJB11, DNAJB12, DNAJB9, DNAJC5, DNAJC8, DOP1A, DOT1L, DPEP2, DPM1, DPM3, DPP9, DPY30, DR1, DRAP1, DSTYK, DTD1, DUSP10, DUSP8, DUT, DYNC1I2, DYNC1LI1, DYNC1LI2, DYNLL2, DYRK2, E2F3, ECE1, ECH1, ECHS1, EEF1AKMT2, EEIG1, EFCAB14, EFNA5, EGR1, EHBP1, EHD4, EID1, EIF1AX, EIF3E, EIF3I, EIF3K, EIF3L, EIF4E, EIF4E3, EIF4EBP2, EIF4G1, EIF4H, EIF5, ELAVL1, ELL, ELMO2, EMC10, EMD, EMSY, ENC1, ENOSF1, EOMES, EP300, EPRS1, ERCC1, ERCC5, ERH, ERO1B, ERP29, ERVK3-1, ESR2, ETF1, ETFA, ETNK1, ETV3, EVI2A, EWSR1, EXOSC6, EZH2, F2R, FAAH2, FAAP20, FAM111A, FAM168A, FAM174C, FAM50A, FAM53C, FAM76B, FAM89B, FAM91A1, FBRS, FBRSL1, FBXL3, FBXO3, FBXO42, FBXO7, FCMR, FCN1, FCRL3, FDPS, FERMT3, FGL2, FHIP2A, FIBP, FILIP1L, FIS1, FKBP1A, FLNB, FMR1, FNTA, FOXK1, FURIN, FXYD5, FYTTD1, G3BP1, G6PD, GABPB1, GAK, GAPVD1, GATA3, GBP1, GCH1, GCN1, GCNA, GCNT1, GDI2, GET3, GHITM, GID8, GIMAP2, GIMAP5, GIMAP6, GK5, GLO1, GLOD4, GMPR, GMPS, GNL3, GOLGA7, GOLGA8A, GOLGA8B, GOLT1B, GOPC, GP6, GPATCH2L, GPBP1, GPR107, GPR171, GPR174, GPS2, GPSM3, GRAMD1C, GRAMD2B, GRPEL1, GSDMD, GSTK1, GTF2F1, GTF2H5, GTF2I, GTF3A, GTF3C6, GTPBP1, GUSB, H2AC6, H2AJ, HACL1, HADHA, HADHB, HAPSTR1, HAUS2, HAUS3, HBA1, HBA2, HBB, HBG1, HBG2, HCLS1, HDAC1, HDAC5, HDAC8, HDDC2, HDGF, HEATR5B, HEG1, HELB, HERC3, HERPUD2, HES4, HEXA, HEXIM1, HIF1A, HIGD2A, HIPK1, HIPK3, HK1, HLA-DRA, HMGCS1, HMGN4, HMGXB3, HNRNPF, HNRNPH2, HNRNPR, HNRNPUL2, HOOK2, HP1BP3, HSBP1, HSD17B11, HSPA5, HSPH1, IAH1, ICAM1, ICAM3, IDH2, IDH3G, IER3, IER3IP1, IER5, IFFO2, IFI35, IFI44L, IFI6, IFIH1, IFIT2, IFNG, IFRD1, IFT25, IGBP1, IK, IKZF5, IL10RA, IL27RA, IL6ST, IL7R, ILF3, IMP3, ING3, INPP5K, INSIG1, INTS6L, IP6K2, IPCEF1, IRAK3, IRF2, IRF2BP2, IRF8, ISG20L2, IST1, ISY1, ITGAX, ITGB1BP1, ITGB7, ITM2C, ITPA, ITPRIP, IWS1, JAKMIP2, JAML, JMJD6, JOSD1, KARS1, KAT7, KATNBL1, KCTD10, KCTD20, KCTD9, KDELR1, KDM1A, KDM4B, KDM5B, KDM6B, KHDC4, KIAA0232, KIAA0319L, KIAA1143, KIF20B, KIF2A, KIF5B, KIN, KLC1, KLF10, KLHDC2, KLHL18, KLHL5, KLRC4, KMT2D, KPNA2, KPNA5, KRCC1, KRR1, KRTCAP2, KSR1, KTN1, LAMTOR1, LAMTOR2, LAMTOR4, LAMTOR5, LANCL2, LAPTM4A, LARP7, LAT, LAX1, LBH, LCK, LDHB, LDLR, LIMS1, LIPA, LLPH, LMAN1, LMAN2, LMBR1L, LMF1, LMNA, LMO4, LNPEP, LPAR6, LPCAT3, LPIN1, LRIF1, LRIG1, LRP10, LRPAP1, LRRC41, LRRC8A, LSM10, LSM12, LSM2, LSM3, LSM4, LSM5, LSM6, LSP1, LTB, LUC7L, LUZP1, LY9, LYSMD2, LYSMD3, M6PR, MAFF, MAGED1, MAML1, MANF, MAP2K3, MAP2K5, MAP2K7, MAP4K3, MAPK1, MAPKAPK2, MAPRE1, MARCHF5, MAT2B, MAX, MBD4, MBTD1, MCOLN2, MDH1, MDM2, MDM4, MEAF6, MED15, MED21, MED26, MED30, MEF2D, MEPCE, MESD, METAP2, METTL23, METTL26, METTL5, MEX3C, MFF, MFSD6, MGA, MGRN1, MGST3, MIB1, MICOS13, MIDEAS, MIEN1, MIER1, MINDY2, MIS18BP1, MITD1, MKNK2, MLC1, MLEC, MLF2, MLLT11, MOAP1, MOB3A, MPHOSPH10, MPHOSPH9, MPP1, MPRIP, MRFAP1L1, MRPL10, MRPL11, MRPL14, MRPL18, MRPL20, MRPL22, MRPL34, MRPL36, MRPL43, MRPL47, MRPL51, MRPL52, MRPS12, MRPS18C, MRPS21, MRPS26, MRPS31, MRPS34, MRPS5, MRPS7, MTCH1, MTF2, MTFP1, MTHFD2, MTHFS, MTIF3, MTLN, MTMR12, MTMR14, MVD, MXD1, MYADM, MYL12A, MYL12B, MZT2B, N4BP2L1, N4BP2L2, N4BP3, NAA10, NAA20, NAA38, NAF1, NAMPT, NAPA, NAPG, NBEAL2, NBN, NCBP1, NCK2, NCOA6, NCOR2, NDE1, NDUFA11, NDUFA13, NDUFA5, NDUFA7, NDUFA9, NDUFAB1, NDUFAF3, NDUFAF8, NDUFB10, NDUFB11, NDUFB2, NDUFB7, NDUFB8, NDUFC1, NDUFC2, NDUFS2, NDUFS6, NDUFS7, NDUFS8, NECAP2, NEDD8, NFATC2IP, NFKB2, NFKBIA, NFKBIB, NFKBID, NFKBIZ, NFU1, NFX1, NGDN, NHERF1, NHP2, NIFK, NINJ1, NISCH, NMI, NOCT, NONO, NOP56, NOSIP, NPC2, NPTN, NR1H2, NR3C2, NR6A1, NRBF2, NRDC, NSUN6, NT5C, NT5DC1, NUCB1, NUCB2, NUDC, NUDCD2, NUDT5, NUFIP2, NUP133, NUTF2, NXT1, OAS1, OAS2, OAT, ODR4, OPA3, ORAI1, OSBPL2, OSBPL7, OSER1, OSTC, OSTF1, OTUD4, OTUD5, OTULIN, P2RY10, P4HB, PA2G4, PABPC4, PAFAH2, PAK1, PANK2, PAPOLA, PAPOLG, PARK7, PARL, PARP14, PARP9, PATL1, PATL2, PBDC1, PCIF1, PCMT1, PCNT, PCNX4, PDAP1, PDCD10, PDCD2, PDCD6, PDCD6IP, PDE4A, PDE7B, PDIA6, PDXK, PELI1, PER1, PER2, PFDN1, PGLS, PGP, PHAX, PHB2, PHF1, PHF11, PHF14, PHF20L1, PHKB, PHLDB2, PHPT1, PHTF2, PI4K2A, PIK3C3, PIK3CB, PIK3CG, PIM2, PIM3, PIN1, PIN4, PIP5K1A, PISD, PITHD1, PITPNA, PITPNB, PLA2G6, PLAAT3, PLAAT4, PLCL1, PLEC, PLEKHA1, PLEKHA3, PLEKHJ1, PLEKHM2, PLEKHM3, PLIN2, PLP2, PLXNA4, PMAIP1, PMPCB, PNKD, PNKP, PNN, PNPLA8, POLD4, POLDIP3, POLE3, POLE4, POLR1F, POLR2E, POLR2F, POLR2I, POLR3GL, POMC, POP5, PPA1, PPA2, PPCS, PPFIA1, PPIB, PPIE, PPIL2, PPIP5K2, PPP1R15A, PPP1R15B, PPP1R21, PPP1R7, PPP1R9A, PPP2CA, PPP2R1A, PPP2R2D, PPP4R2, PPTC7, PRDM2, PRDX1, PREX1, PRH1, PRKACB, PRKD2, PRKDC, PRMT1, PRNP, PRPF18, PRPF39, PRPF40A, PRPF6, PRR13, PRR7, PSENEN, PSIP1, PSMA4, PSMA5, PSMA6, PSMB1, PSMB2, PSMB3, PSMB4, PSMB6, PSMC1, PSMC3, PSMC5, PSMC6, PSMD11, PSMD12, PSMD13, PSMD14, PSMD2, PSMD4, PSMD6, PSME2, PSMG2, PTBP1, PTCH2, PTGER2, PTGER4, PTGES3, PTK2, PTPN18, PTPN7, PTPRE, PTTG1IP, PUF60, PURA, PYCARD, PYHIN1, PYROXD1, PYURF, R3HDM4, RAB11FIP3, RAB1B, RAB27A, RAB28, RAB37, RAB9A, RABAC1, RABEP2, RAD21, RAD23B, RAD50, RALA, RALBP1, RALGDS, RAN, RANBP1, RANBP10, RANGAP1, RAP2B, RAP2C, RARA, RARS2, RASGEF1B, RASGRF2, RBBP4, RBBP6, RBBP7, RBL2, RBM10, RBM14, RBM22, RBM39, RBM5, RBM7, RBX1, RCL1, RCN2, RECQL, REEP5, RELA, RELT, RESF1, RETREG3, REV1, RFFL, RGS1, RGS3, RHEBL1, RHOH, RHOQ, RIF1, RILPL2, RIOK1, RIOK3, RIPK2, RIT1, RLIM, RNASEH2B, RNASEH2C, RNASET2, RNF10, RNF11, RNF114, RNF13, RNF130, RNF139, RNF167, RNF181, RNF34, RNF44, RNPEPL1, RPA2, RPA3, RPF1, RPGR, RPL7L1, RPP38, RPS27L, RPS4Y1, RPS6KA1, RRP12, RSAD2, RSL1D1, RSRC2, RTF2, S100A6, S1PR1, SAE1, SAFB, SAFB2, SAMD3, SAMD4B, SAMD8, SAMD9, SAMD9L, SAMTOR, SAP30BP, SAR1B, SARNP, SATB1, SBDS, SBNO2, SCAF4, SCAMP1, SCAMP2, SCP2, SDE2, SDF2, SDHAF2, SDHB, SDHD, SDR42E2, SEC11A, SEC11C, SEC13, SEC16A, SEC22A, SEC22B, SEC23B, SEC24A, SEC24D, SEC61A1, SEC61B, SELENOF, SELENOT, SELENOW, SELL, SELPLG, SEM1, SEPTIN1, SEPTIN11, SERINC5, SERTAD1, SESN1, SESN3, SF3A1, SFT2D2, SH2B3, SH3BGRL, SH3BP1, SH3D19, SH3GL1, SHFL, SHISA5, SHISAL2A, SHPRH, SIAH1, SIAH2, SINHCAF, SIRT2, SIRT7, SLAMF6, SLBP, SLC12A6, SLC15A4, SLC25A12, SLC25A36, SLC25A37, SLC30A9, SLC39A10, SLC44A2, SLC45A4, SLC5A3, SLC75A1, SLC7A1, SLC7A6, SLC7A6OS, SLC9A1, SLIRP, SLTM, SLU7, SMARCA5, SMARCC2, SMARCE1, SMC1A, SMC3, SMC4, SMIM7, SMNDC1, SMPD4, SNCA, SNF8, SNIP1, SNRPB2, SNRPD3, SNRPE, SNRPN, SNTB2, SNX17, SNX3, SNX6, SP140L, SPAG7, SPATA13, SPCS1, SPCS2, SPCS3, SPECC1, SPOP, SPRTN, SPSB3, SPTLC1, SPTY2D1, SRA1, SRBD1, SREBF1, SREK1, SRI, SRP9, SRPRA, SRRT, SRSF10, SRSF6, SRSF9, SS18L2, SSB, SSNA1, SSR1, SSR2, SSR3, SSR4, SSU72, ST13, ST3GAL4, ST8SIA1, ST8SIA4, ST8SIA6, STARD7, STAT5A, STAT6, STING1, STK40, STRBP, STUB1, STX11, STX4, STXBP2, SUGT1, SUMO3, SUPT16H, SUPT20H, SUPT4H1, SUPT5H, SURF1, SURF4, SUZ12, SVIL, SYAP1, SYK, SYNRG, SZRD1, TADA3, TAF11, TAF12, TALDO1, TAMALIN, TANGO6, TANK, TARDBP, TARS1, TASOR, TBC1D1, TBC1D10C, TBCA, TBCB, TBCC, TBCK, TCAIM, TCEAL8, TCP1, TCP11L2, TDG, TESPA1, TEX264, TFAM, TFCP2, TFDP1, TFG, TFRC, TGIF2, TGS1, THEM4, THOC7, TIAM2, TIMM13, TIMM23, TIMM44, TIPARP, TLE5, TM2D1, TM9SF3, TMBIM1, TMBIM4, TMBIM6, TMC6, TMCC1, TMCO1, TMED2, TMED9, TMEM106B, TMEM117, TMEM126B, TMEM134, TMEM14B, TMEM156, TMEM160, TMEM165, TMEM170A, TMEM179B, TMEM208, TMEM219, TMEM230, TMEM242, TMEM243, TMEM245, TMEM256, TMEM263, TMEM35B, TMEM59, TMEM63B, TMF1, TMPO, TMX2, TNF, TNFAIP3, TNFRSF14, TNFRSF25, TNFSF10, TNFSF14, TOB1, TOM1, TOMM6, TOPBP1, TOPORS, TOR1AIP1, TOX4, TP53BP1, TP53BP2, TPD52, TPST1, TRABD, TRADD, TRAF1, TRAM1, TRAPPC1, TRAPPC2L, TRAPPC5, TRIM13, TRIM24, TRIM5, TRIM73, TRIO, TRIR, TRMT10C, TSC22D1, TSHZ2, TSLIG1, TSNAX, TSPO, TSPYL1, TSR3, TSTD1, TSTD2, TTC7A, TUFM, TUT7, TWF1, TWF2, TXN, TXN2, TXNDC17, TXNDC9, TXNL4A, TXNRD1, UBALD2, UBASH3B, UBE2A, UBE2D3, UBE2L6, UBE2N, UBE2O, UBE2S, UBE2V2, UBLCP1, UBN1, UBQLN1, UBTF, UBXN2A, UBXN7, UCHL5, UGGT1, UGP2, UHMK1, UNC13D, UNKL, UPF3A, UPF3B, UPK3BL1, UQCR10, URM1, USF3, USP16, USP22, USP28, USP32, USP4, USP42, USP7, UTP18, UXT, VAPA, VBP1, VDAC3, VEZT, VPS26C, VPS28, VPS29, VPS36, VPS45, VPS54, VTI1B, WAS, WASHC3, WASHC4, WBP11, WDR11, WDR45B, WDR74, WHAMM, WIPI2, XIAP, XPO1, YARS1, YBX3, YEATS2, YIPF4, YJU2, YME1L1, YPEL3, YPEL5, YTHDC1, YTHDF2, YWHAB, YWHAE, YWHAH, YY1AP1, ZBED4, ZBTB10, ZBTB11, ZBTB21, ZBTB38, ZBTB4, ZBTB43, ZBTB44, ZC3H12A, ZC3H13, ZC3H15, ZC3H6, ZC3H7A, ZCCHC10, ZCCHC17, ZCCHC8, ZCRB1, ZDHHC17, ZDHHC18, ZDHHC3, ZFAND2A, ZFAND5, ZFP91, ZFY, ZMAT2, ZMYM5, ZNF10, ZNF107, ZNF136, ZNF267, ZNF302, ZNF335, ZNF428, ZNF44, ZNF490, ZNF529, ZNF622, ZNF655, ZNF718, ZNF721, ZNF791, ZNF827, ZNF92, ZNFX1, ZNHIT1, ZNRD2
